Gene lists read by software from the paper's tables and supplementary files (Rummagene). Names were converted to human gene symbols, whatever the organism studied; row order is not kept.

Genes (14): CD163 CD68 CD80 IGF1 MARCO MMP9 MRC1 PTGS2 TEK TREM1 VEGFA VSIG4 VTCN1 ZEB1
Column: fonc-10-566511.nxml--Macrophage_marker
Caption: and alternatively activated M2 (main markers—CD206, CD163, CD204, stabilin-1) phenotypes (1, 2, 5) ( **Table 1**)  Variety of TAM markers in cancerCD68CD80CD163CD204 (MSR1)CD206B7-H4CCL8 (MCP2)COX-2HLA-DRIGF1iNOSMARCOMMP-9mTORC2PD-L1 (CD274)SIGLEC1 (CD169)SPP1 (Osteopontin)Stabilin-1 (RS1)TIE2TREM-1VEGFVSIG4YKL-39 (CHI3L2)YKL-40 (CHI3L1)ZEB1

Paper: PMC7642726
